Paper: PMC11947193
Source: Rummagene, which extracts columns of genes from supplementary tables. Genes are given as human symbols even where the study used another organism, and not in the table's order.

Column: 41467_2025_57830_MOESM1_ESM.pdf-27-Proteins
Genes (25): ACVRL1 ADM ALPP ANGPTL3 ANGPTL4 C1QTNF1 CALB2 CCDC80 CD59 CD74 CD99L2 CTHRC1 CTSZ CXCL17 FABP4 HAVCR1 HIP1R KITLG LTBP3 MATN2 NHLRC3 SNCG TNFRSF10B UMOD VWC2

Column: 41467_2025_57830_MOESM1_ESM.pdf-28-Proteins
Genes (33): ACVRL1 ADM ANGPTL3 ANGPTL4 CALB2 CCDC80 CD59 CD74 CD99L2 CRLF1 CTHRC1 CTSZ FABP4 FGF21 FGFR2 HAVCR1 HIP1R HNMT ISM1 LEP LTBP3 MATN2 NPL SMAD5 STC1 TNFRSF10B TNFSF10 TREM2 TXNDC15 UMOD VMO1 VWA1 VWC2

Column: 41467_2025_57830_MOESM1_ESM.pdf-29-Proteins
Genes (15): ACVRL1 ADM CCDC80 CD59 CD74 CD99L2 CXCL17 FABP4 HAVCR1 LTBP3 NPL SMAD5 TNFRSF10B UMOD VWC2

Column: 41467_2025_57830_MOESM1_ESM.pdf-30-Proteins
Genes (6): ASGR2 CGREF1 DKK4 DPT MFAP5 NPDC1

Column: 41467_2025_57830_MOESM1_ESM.pdf-31-Proteins
Genes (31): ACAN ACVRL1 ADAMTS8 ADM ALPP ANGPTL3 ANGPTL4 C1QTNF1 CALB2 CD59 CD74 CD99L2 CRLF1 CTHRC1 CTSZ CXCL17 FABP4 FGFR2 HAVCR1 HIP1R HNMT KITLG LTBP3 MATN2 NHLRC3 SERPING1 SEZ6L TNFRSF10B UMOD VWA1 VWC2

Column: 41467_2025_57830_MOESM1_ESM.pdf-32-Proteins
Genes (33): ACVRL1 ADGRG2 ADM ANGPTL3 ANGPTL4 CALB2 CCDC80 CD163 CD59 CD74 CD99L2 CRLF1 CTHRC1 CXCL17 CXCL5 FABP4 FGFR2 HAVCR1 HIP1R HNMT ISM1 LEP LTBP3 MATN2 NPL SERPING1 SNCG STC1 TNFRSF10B TNFSF10 UMOD VWA1 VWC2

Column: 41467_2025_57830_MOESM1_ESM.pdf-33-Proteins
Genes (22): ACVRL1 ADGRG2 ADM ALPP ANGPTL3 CCDC80 CD59 CD74 CD99L2 CRLF1 CTHRC1 CXCL17 FABP4 HAVCR1 LTBP3 NPL PON2 SMAD5 TNFRSF10B UMOD VWC2 WDR46

Column: 41467_2025_57830_MOESM3_ESM.xlsx-Supplementary_Data_1-Unnamed_1
Genes (628): A1BG ABCA2 ACAA1 ACAN ACE2 ACVRL1 ACY1 ADA2 ADAM12 ADAM8 ADAM9 ADAMTS15 ADAMTS8 ADAMTSL2 ADGRD1 ADGRG1 ADGRG2 ADH1B ADH4 ADM AFM AGR3 AGRN AGRP AGXT AHCY AHNAK AHSG AIFM1 ALDH1A1 ALPP AMBP ANGPT2 ANGPTL2 ANGPTL3 ANGPTL4 ANGPTL7 ANPEP APBB1IP APCS APEX1 APLP1 APOE ARSA ARSB ASGR1 ASGR2 ATOX1 ATRN B2M B4GALT1 BACC1 BAG3 BAIAP2 BCAN BCHE BID BMPER BPIFB2 BSG BST2 BTD BTN2A1 BTN3A2 C1QTNF1 C1R C1RL C1S C2 C3 CA14 CA5A CALB2 CALCA CANT1 CAPG CC2D1A CCDC80 CCL14 CCL15 CCL16 CCL17 CCL20 CCL22 CCL23 CCL27 CCL3 CCL4 CCL5 CCL7 CCN1 CCN3 CCN4 CCN5 CD163 CD207 CD274 CD300A CD300C CD300E CD302 CD36 CD4 CD40 CD46 CD5 CD55 CD59 CD5L CD6 CD63 CD7 CD74 CD80 CD83 CD8A CD99L2 CDCP1 CDH1 CDH15 CDH2 CDHR2 CEACAM1 CEACAM8 CEMIP2 CES1 CES2 CES3 CFB CFC1 CFD CFH CFI CFP CGREF1 CHCHD10 CHI3L1 CHRDL1 CILP CKAP4 CLEC14A CLEC4D CLEC5A CLMP CLSTN2 CLSTN3 CNTN3 COL15A1 COL18A1 COL3A1 COL5A1 COL6A3 COLEC12 CPM CPXM2 CR1 CREG1 CRELD1 CRELD2 CRHBP CRIP2 CRLF1 CSF1 CSF2RA CSF3R CST3 CST7 CSTB CTBS CTHRC1 CTSC CTSD CTSL CTSO CTSZ CXADR CXCL13 CXCL16 CXCL17 CXCL5 CXCL6 CYB5R2 DAG1 DBI DCXR DDAH1 DDT DHPS DKK4 DLL1 DNMBP DPP7 DPT DPY30 DSC2 DTNB DTX3 DTYMK EDN1 EEF1D EFCAB14 EFEMP1 EFNA1 EFNA4 EGFL7 EGLN1 EIF4EBP1 ELOA ENAH ENO3 ENPP7 ENTR1 EPHA1 EPHA2 EPHB4 EPS8L2 ERBB2 ERBB3 ERN1 ERP44 ESAM EZR F11R F7 F9 FABP1 FABP3 FABP4 FABP5 FAM20A FAM3C FAS FBLN2 FBP1 FCAMR FCAR FCGR3B FCN1 FETUB FGA FGF21 FGF23 FGFR2 FGR FKBP4 FLT4 FN1 FNDC1 FST FSTL1 FSTL3 FTCD FUOM FURIN FUS GALNT10 GASK1A GCHFR GET3 GFER GFRA1 GGH GGT1 GGT5 GH1 GHR GIMAP8 GLA GLB1 GM2A GOLM2 GPD1 GPKOW GPR37 GPRC5C GRN GRPEL1 GSR GSTA1 GSTA3 GUSB GZMA HAO1 HAVCR1 HAVCR2 HBEGF HDGFL2 HEG1 HEPH HGF HHEX HIP1R HJV HMOX2 HNMT HNRNPUL1 HSDL2 HSPA1A HSPB6 HSPG2 HYOU1 ICAM1 IDUA IFI30 IFNGR1 IFNGR2 IFNLR1 IGDCC4 IGF1R IGF2R IGFBP2 IGFBP4 IGFBP6 IGFBP7 IGFBPL1 IGSF3 IGSF8 IGSF9 IL10RB IL13RA1 IL16 IL18 IL18BP IL18R1 IL19 IL1B IL1R2 IL1RN IL6 IL6ST IMMT INHBB INHBC INPP5D INSL5 IPCEF1 ISLR2 ISM1 ITGA5 ITGBL1 ITPR1 JAM2 KDR KHK KITLG KLF4 KLRD1 KRT18 KRT8 KYNU LAIR1 LAMA4 LAMP1 LAMP2 LAMP3 LBP LBR LCAT LCN2 LDLR LECT2 LEP LGALS1 LGALS3BP LGALS4 LGALS9 LGMN LIFR LILRA5 LILRB4 LMNB2 LRCH4 LRP11 LRTM2 LSP1 LTBP3 LTBR LY96 MAD1L1 MAMDC4 MAN2B2 MAPK13 MAPK9 MASP1 MATN2 MCEMP1 MEGF9 MFAP5 MFGE8 MME MMP7 MMP8 MMP9 MNDA MOCS2 MPO MRC1 MSLN MSR1 MUC13 MVK MXRA8 MZB1 NAGPA NBN NCAN NCF2 NECTIN2 NFASC NHLRC3 NID1 NID2 NIT2 NMNAT1 NOMO1 NOS3 NPC2 NPDC1 NPL NPY NT5C1A NT5E NUCB2 NUDT5 OCLN OLFM4 OLR1 ORM1 OSCAR OSM OSMR OXT P4HB PAG1 PALM PALM2AKAP2 PAMR1 PARP1 PAXX PBLD PBXIP1 PCBD1 PCSK9 PDCD5 PDGFC PDZK1 PEBP1 PECAM1 PGF PGLYRP1 PGLYRP2 PHLDB1 PI3 PIGR PIK3IP1 PILRA PILRB PKD2 PLA2G10 PLA2G15 PLA2G7 PLAT PLAUR PLIN1 PLIN3 PLXNB2 POLR2F PON2 PON3 PPL PRAP1 PRCP PREB PRKRA PROC PROS1 PRSS2 PRSS8 PSAP PSIP1 PSPN PTGDS PTGR1 PTH PTP4A3 PTPRB PTS PVR PXN QDPR QPCT QSOX1 RALY RARRES2 RBFOX3 RBKS RBP5 RBP7 RELT RETN RIDA RNASE1 RNASE3 RNASE4 RNASE6 RNASET2 RNF149 ROBO1 RPL14 RSPO1 RTN4R S100A11 SCARA5 SCARB2 SCARF1 SCLY SCPEP1 SDC1 SELE SELP SEMA3F SEPTIN8 SERPINA5 SERPINB8 SERPIND1 SERPINE1 SERPINF1 SERPING1 SETMAR SEZ6L SFRP1 SFRP4 SGSH SH2D1A SHISA5 SIAE SIGLEC1 SIGLEC7 SIGLEC8 SIGLEC9 SIRPB1 SIT1 SKAP1 SLAMF8 SLC39A5 SLITRK1 SMAD5 SMNDC1 SMOC1 SMOC2 SNCA SNCG SNRPB2 SORD SORT1 SPINT2 SPON1 SPON2 SRP14 SSC4D SSC5D ST6GAL1 STAB2 STC1 STC2 SULT2A1 SUMF2 TAFA5 TALDO1 TCTN3 TFPI TFPI2 TGFA TGFB1 TGFBI TGFBR2 TGOLN2 THBS2 THBS4 THOP1 THY1 TIMP1 TIMP3 TIMP4 TMSB10 TNF TNFRSF10A TNFRSF10B TNFRSF11A TNFRSF11B TNFRSF12A TNFRSF13B TNFRSF14 TNFRSF1A TNFRSF1B TNFRSF21 TNFRSF6B TNFSF10 TNFSF13 TNFSF13B TNFSF14 TP53I3 TPP1 TREM2 TXNDC15 TXNRD1 ULBP2 UMOD UPB1 VASN VEGFA VEGFB VIT VMO1 VNN1 VSIG4 VSIR VWA1 VWC2 VWC2L WDR46 WFDC2 WFIKKN2 XCL1 XG YAP1 YJU2 ZHX2

Column: 41467_2025_57830_MOESM5_ESM.pdf-31-Proteins
Genes (7): ACVRL1 CD59 CD74 FABP4 HNMT SNCG TNFRSF10B

Column: 41467_2025_57830_MOESM5_ESM.pdf-33-Unnamed_0
Genes (5): ACVRL1 ADM ALPP ANGPTL4 C1QTNF1

Column: 41467_2025_57830_MOESM5_ESM.pdf-34-Unnamed_0
Genes (14): CALB2 CD59 CD74 CTSZ CXCL17 FABP4 HAVCR1 HIP1R LTBP3 MATN2 NHLRC3 TNFRSF10B UMOD VWC2

Column: 41467_2025_57830_MOESM6_ESM.xlsx-Fig_4-Proteins
Genes (19): ACVRL1 ADM ANGPTL4 CALB2 CCDC80 CD59 CD74 CD99L2 CTHRC1 CTSZ CXCL17 FABP4 HAVCR1 HIP1R LTBP3 MATN2 TNFRSF10B UMOD VWC2
